Source: Rummagene, which extracts columns of genes from supplementary tables. Genes are given as human symbols even where the study used another organism, and not in the table's order.

Genes (10): PROC, C3, VWF, PLAUR, C1QC, CFB, SERPINF2, SERPING1, C1QB, F10
Column: aging-12-103691-s001..xlsx-GeneBody-regulated-gene
Caption: to the genes related to immune and inflammatory responses, such as IRF9, and IL17F (**Supplementary Table 1**)

Paper: PMC7485738
